Paper: PMC9575346
Source: Rummagene, which extracts columns of genes from supplementary tables. Genes are given as human symbols even where the study used another organism, and not in the table's order.

Column: 12885_2022_10170_MOESM3_ESM.docx-0-Gene1
Caption: of interaction in STRING database [28]. Additional data are shown in Additional files 2, **3**  Additional file 3: Table S2. Top 10 gene interaction pairs identified by JDINAC after adjusting for menopausal status
Genes (9): ADIPOQ, CDH13, EZH2, GPER1, IFI30, LEP, LEPR, PPARD, PPARG

Column: 12885_2022_10170_MOESM3_ESM.docx-0-Gene2
Genes (11): CDH13, FABP4, LEP, LEPR, NAMPT, PPARD, RETN, SIRT1, UCP2, XRCC5, XRCC6

Column: 12885_2022_Article_10170.nxml--Gene1
Caption: logistic regression was used to assess the corresponding p-value of the eight edges (Table **5**)  The validation results of the 8 identical edges in Fig. 1 using UK Biobank dataXRCC6LEPRRETNT-cadherinUCP2
Genes (6): CDH13, GPER1, IFI30, LEP, LEPR, PPARD

Column: 12885_2022_Article_10170.nxml--Gene2
Genes (5): CDH13, LEPR, RETN, UCP2, XRCC6

Column: 12885_2022_Article_10170.nxml--Gene
Genes (9): CDH13, GPER1, IFI30, LEP, LEPR, PPARD, RETN, UCP2, XRCC6

Column: 12885_2022_10170_MOESM2_ESM.docx-0-Gene1
Caption: top ten pairs in the network with no covariate adjustment are summarized in Table **2**  Additional file 2: Table S1. Top 10 gene interaction pairs identified by JDINAC after adjusting for BMI
Genes (8): ADIPOR1, CDH13, GPER1, IFI30, LEP, LEPR, NAMPT, PPARG

Column: 12885_2022_10170_MOESM2_ESM.docx-0-Gene2
Caption: top ten pairs in the network with no covariate adjustment are summarized in Table **2**  Additional file 2: Table S1. Top 10 gene interaction pairs identified by JDINAC after adjusting for BMI
Genes (7): CDH13, LEP, LEPR, NAMPT, RETN, STAT3, XRCC6

Column: 12885_2022_10170_MOESM4_ESM.docx-0-Gene1
Caption: Additional file 1. The number of edges selected under the four scenarios was 18, 1**4**  Additional file 4: Table S3. Top 10 gene interaction pairs identified by JDINAC after adjusting for BMI and menopause status
Genes (13): ADIPOR1, CDH13, CETP, FABP4, GPER1, IFI30, LEP, LEPR, NAMPT, PPARD, PPARG, RETN, XRCC5

Column: 12885_2022_10170_MOESM4_ESM.docx-0-Gene2
Genes (12): CDH13, GPER1, LEP, LEPR, NAMPT, PTPN1, RETN, SIRT1, STAT3, UCP2, XRCC5, XRCC6
